Paper: PMC11628585
Gene lists read by software from the paper's tables and supplementary files (Rummagene). Names were converted to human gene symbols, whatever the organism studied; row order is not kept.

Column: 395_2024_1085_MOESM1_ESM.xlsx-Table_S3-Gene
Genes (2059): A1BG, A2M, AAK1, AAMDC, AARS1, AARS2, AARSD1, AASDHPPT, AASS, ABCB8, ABCE1, ABCF1, ABHD10, ABHD11, ABHD14B, ABHD16A, ABLIM1, ABLIM2, ABRAXAS2, ACAA1, ACAA2, ACACB, ACAD10, ACAD8, ACAD9, ACADL, ACADM, ACADS, ACADSB, ACADVL, ACAT1, ACE, ACLY, ACO1, ACO2, ACOT11, ACOT13, ACOT9, ACOX2, ACP1, ACP6, ACSF2, ACSF3, ACSL1, ACSL6, ACSS1, ACSS2, ACSS3, ACTA1, ACTL6A, ACTN1, ACTN2, ACTN4, ACTR1A, ACTR2, ACTR3, ACY1, ACYP1, ACYP2, ADAMTSL5, ADCY6, ADD1, ADD3, ADH5, ADHFE1, ADI1, ADIPOQ, ADPRHL1, ADPRS, ADSL, ADSS1, AFDN, AFG3L2, AFM, AGFG1, AGK, AGRN, AGT, AHCY, AHNAK, AHSA1, AHSG, AIFM1, AIMP1, AIMP2, AIP, AK1, AK2, AK3, AKAP1, AKAP12, AKR1A1, AKR1B1, AKR7A2, ALAD, ALB, ALCAM, ALDH1A1, ALDH1A2, ALDH3A2, ALDH4A1, ALDH5A1, ALDH6A1, ALDH7A1, ALDH9A1, ALDOA, ALDOC, ALKBH3, ALPK3, ALYREF, AMACR, AMBP, AMT, ANK1, ANK2, ANK3, ANKRD1, ANP32A, ANP32B, ANP32E, ANXA1, ANXA11, ANXA2, ANXA4, ANXA5, ANXA6, ANXA7, AP1B1, AP1G1, AP2A1, AP2A2, AP2B1, AP2M1, APEH, APEX1, API5, APIP, APMAP, APOA1, APOA2, APOA4, APOB, APOBEC2, APOC3, APOE, APOF, APOH, APOO, APOOL, APPL1, APRT, ARCN1, ARHGAP1, ARHGDIA, ARHGDIB, ARL2, ARL3, ARL6IP5, ARMCX3, ARPC1A, ARPC2, ARPC3, ARPC4, ARPC5L, ART3, ARVCF, ASAH1, ASPH, ASPN, ASPSCR1, ASRGL1, ASS1, ATAD1, ATG3, ATIC, ATOX1, ATP1A1, ATP1B1, ATP2A2, ATP2B4, ATP5F1A, ATP5F1B, ATP5F1C, ATP5F1D, ATP5IF1, ATP5ME, ATP5MF, ATP5MG, ATP5MK, ATP5PB, ATP5PD, ATP5PF, ATP5PO, ATP6V0D1, ATP6V1A, ATP6V1B2, ATPAF1, ATPAF2, ATXN2, AUH, BABAM2, BAG2, BAG3, BAG5, BAG6, BAK1, BANF1, BASP1, BCAM, BCAP31, BCAT2, BCKDHA, BCKDHB, BCKDK, BCL2L13, BCLAF1, BCS1L, BDH1, BDH2, BGN, BLMH, BLVRA, BLVRB, BOLA1, BOLA2B, BPGM, BPHL, BPNT1, BSG, BST1, BTF3L4, BUB3, BZW2, C1QBP, C3, C4A, C4BPA, C7, C8B, C9, CA1, CA14, CA2, CA4, CAAP1, CAB39, CACNA2D1, CACYBP, CALD1, CALR, CALU, CAMK2B, CAMK2D, CAMK2G, CAMKK2, CAND1, CAND2, CANX, CAP1, CAP2, CAPN1, CAPN2, CAPNS1, CAPRIN1, CAPZA1, CAPZA2, CAPZB, CARS1, CARS2, CASP3, CASP7, CASQ2, CAST, CAT, CAV1, CAV2, CAV3, CAVIN1, CAVIN2, CAVIN3, CBFB, CBR4, CCAR2, CCDC141, CCDC22, CCT2, CCT3, CCT4, CCT5, CCT6A, CCT7, CCT8, CD14, CD36, CD59, CD5L, CD81, CD93, CDC123, CDC37, CDC42, CDH13, CDH2, CDH5, CDK5RAP3, CDNF, CDV3, CENPV, CEP290, CFB, CFH, CFI, CFL1, CFL2, CHCHD2, CHCHD3, CHCHD4, CHCHD5, CHCHD6, CHGB, CHID1, CHKB, CHMP2A, CHMP4B, CHMP5, CHP1, CIAO1, CIAO2B, CIAPIN1, CIRBP, CISD1, CISD2, CISD3, CKAP4, CKAP5, CKB, CKM, CKMT2, CLASP1, CLASP2, CLCC1, CLEC3B, CLIC1, CLIC2, CLIC4, CLIC5, CLIP1, CLPB, CLPP, CLPTM1, CLPX, CLTA, CLTB, CLTC, CLU, CLUH, CLYBL, CMBL, CMPK1, CMPK2, CMYA5, CNDP2, CNN1, CNN3, CNPY2, COASY, COBL, COL14A1, COL15A1, COL18A1, COL1A1, COL1A2, COL3A1, COL4A1, COL4A2, COL6A2, COL6A3, COL6A6, COMMD2, COMT, COMTD1, COPA, COPB1, COPB2, COPE, COPG1, COPS2, COPS3, COPS4, COPS5, COPS6, COPS7A, COPS8, COPZ1, COQ10A, COQ3, COQ4, COQ5, COQ6, COQ7, COQ8A, COQ9, CORO1A, CORO1B, CORO1C, CORO6, COTL1, COX4I1, COX5A, COX5B, COX6A2, COX6B1, COX6C, COX7A1, COXFA4, CP, CPB2, CPNE1, CPNE3, CPOX, CPT1B, CPT2, CRAT, CRBN, CRELD1, CRIP2, CRK, CRKL, CRYAB, CRYBG3, CRYL1, CRYZ, CS, CSDE1, CSE1L, CSNK2A1, CSNK2B, CSRP1, CSRP3, CTNNA1, CTNNA3, CTNNB1, CTNND1, CTPS2, CTSB, CTSC, CTSD, CTSZ, CTTN, CUL1, CUL2, CUL3, CUL4A, CUL5, CUTA, CYB5A, CYB5B, CYB5R1, CYC1, CYCS, CYGB, CYP27A1, CYRIB, CZIB, D2HGDH, DAD1, DAG1, DAP3, DARS1, DAZAP1, DBI, DBN1, DBNL, DBT, DCAF8, DCAKD, DCN, DCPS, DCTN1, DCTN2, DCTN3, DCTN4, DCUN1D1, DCXR, DDAH1, DDAH2, DDB1, DDO, DDOST, DDRGK1, DDT, DDX1, DDX17, DDX39B, DDX3X, DDX5, DDX6, DECR1, DEK, DENND10, DENR, DES, DHDH, DHODH, DHRS11, DHRS4, DHRS7, DHRS7B, DHRS7C, DHX9, DIABLO, DIP2C, DLAT, DLD, DLG1, DLST, DMAC1, DMAC2L, DMD, DMPK, DNAJA1, DNAJA2, DNAJA3, DNAJA4, DNAJB2, DNAJB4, DNAJB6, DNAJC11, DNAJC13, DNAJC19, DNM1L, DNM2, DNPEP, DPP3, DPP7, DPT, DPY30, DPYSL2, DPYSL3, DRG1, DSC2, DSG2, DSP, DSTN, DTNA, DTYMK, DUSP23, DUSP3, DUT, DYNC1H1, DYNC1I2, DYNC1LI1, DYNC1LI2, DYNLL2, DYSF, ECH1, ECHDC1, ECHDC2, ECHDC3, ECHS1, ECI1, ECI2, ECPAS, ECSIT, EDF1, EEA1, EEF1A1, EEF1A2, EEF1AKMT1, EEF1B2, EEF1D, EEF1G, EEF2, EFEMP1, EFHD1, EFHD2, EHD1, EHD2, EHD4, EHHADH, EIF2A, EIF2S1, EIF2S2, EIF3A, EIF3E, EIF3F, EIF3G, EIF3I, EIF3J, EIF3L, EIF4A1, EIF4A2, EIF4A3, EIF4E, EIF4G1, EIF4G2, EIF4H, EIF5A, EIF5B, EIF6, ELAVL1, ELOB, ELOC, EMC2, EMD, EMILIN1, EMILIN2, EML1, EML2, ENDOG, ENO1, ENO3, ENSA, EPB41, EPB41L1, EPB41L2, EPB41L3, EPHX1, EPHX2, EPN2, EPPK1, EPRS1, EPS15L1, ERAP1, ERGIC1, ERLIN2, ERMP1, ERO1A, ERP29, ERP44, ESD, ESYT1, ESYT2, ETF1, ETFA, ETFB, ETFDH, ETFRF1, ETHE1, EWSR1, EZR, F12, F13A1, F2, F9, FAAH, FABP3, FABP4, FABP5, FADD, FAF1, FAH, FAM120A, FAM162A, FAM185A, FARS2, FARSA, FARSB, FASN, FASTKD4, FBLN1, FBLN5, FBN1, FBP1, FBXO40, FDPS, FDXR, FECH, FERMT2, FETUB, FGA, FGB, FGF1, FGG, FH, FHL1, FHL2, FHOD3, FILIP1, FIS1, FITM2, FKBP1A, FKBP3, FKBP4, FKBP8, FKBP9, FLAD1, FLII, FLNA, FLNB, FLNC, FLOT1, FLOT2, FN1, FN3K, FPGT, FSCN1, FTH1, FUBP1, FUNDC2, FUS, FXN, FXR1, FXR2, G3BP1, G3BP2, G6PD, GAA, GALK1, GALM, GANAB, GAPDH, GAPDHS, GARS1, GART, GAS6, GATD3, GBE1, GBP1, GC, GCAT, GCDH, GCLC, GCLM, GCN1, GDI1, GDI2, GET3, GFER, GFM1, GFUS, GHITM, GJA1, GK, GLB1, GLG1, GLIPR2, GLO1, GLOD4, GLRX, GLRX3, GLRX5, GLUD1, GMPPA, GMPPB, GMPR, GMPS, GNAI1, GNAI2, GNAO1, GNAS, GNB1, GNB2, GNPDA1, GOT1, GOT2, GPC1, GPD1, GPD1L, GPD2, GPHN, GPI, GPS1, GPT, GPX1, GPX3, GPX4, GRB2, GRHPR, GRPEL1, GRSF1, GSDME, GSK3B, GSR, GSS, GSTK1, GSTO1, GSTZ1, GTPBP3, GYG1, GYS1, H1-5, HACL2, HADH, HADHA, HADHB, HAGH, HAPLN3, HARS1, HBB, HCCS, HDGF, HDGFL3, HDHD5, HDLBP, HEBP1, HERC4, HHATL, HIBADH, HIBCH, HIF1AN, HINT1, HINT2, HIP1, HK1, HMGB1, HMGCL, HNMT, HNRNPA1, HNRNPA2B1, HNRNPA3, HNRNPAB, HNRNPC, HNRNPD, HNRNPDL, HNRNPF, HNRNPH3, HNRNPK, HNRNPL, HNRNPM, HNRNPR, HNRNPUL2, HOGA1, HOMER1, HOOK3, HP, HP1BP3, HPRT1, HPX, HRC, HRG, HSCB, HSD17B10, HSD17B12, HSD17B14, HSD17B4, HSD17B8, HSDL2, HSP90AA1, HSP90AB1, HSP90B1, HSPA12A, HSPA12B, HSPA4, HSPA5, HSPA6, HSPA8, HSPA9, HSPB1, HSPB2, HSPB3, HSPB6, HSPB7, HSPB8, HSPBP1, HSPD1, HSPE1, HSPG2, HTRA2, HUWE1, HYI, HYOU1, IAH1, IARS1, IARS2, IBA57, IDE, IDH1, IDH2, IDH3A, IDH3B, IDH3G, IGBP1, IGFBP7, ILF2, ILF3, ILK, IMMT, IMPA1, IMPDH2, INPP1, IPO5, IPO7, IQGAP1, IRGQ, ISCA1, ISCA2, ISOC1, ISOC2, IST1, ITGA1, ITGA5, ITGA7, ITGAV, ITGB1, ITGB1BP2, ITIH1, ITIH2, ITIH3, ITIH4, ITIH5, ITPA, IVD, JCHAIN, JPH1, JPH2, JPT2, JUP, KANK2, KARS1, KCTD12, KGD4, KHSRP, KIF5B, KLC1, KLHL31, KLHL41, KLKB1, KNG1, KPNA1, KPNA3, KPNA4, KPNB1, KRT1, KRT18, KTN1, KYAT1, KYAT3, L2HGDH, L3HYPDH, LACTB, LAMA2, LAMA4, LAMA5, LAMB1, LAMB2, LAMC1, LAMTOR1, LAMTOR5, LANCL1, LANCL2, LAP3, LARS1, LARS2, LASP1, LCLAT1, LCP1, LDB3, LDHA, LDHB, LDHD, LEMD2, LETM1, LGALS1, LGMN, LHPP, LIMD1, LIMS1, LIMS2, LIN7C, LMAN2, LMCD1, LMNA, LMNB1, LMNB2, LMO7, LMOD2, LNPEP, LNPK, LONP1, LPCAT3, LPGAT1, LPL, LPP, LRG1, LRPAP1, LRPPRC, LRRC39, LRRC47, LRRFIP1, LRRFIP2, LSM2, LSM6, LSM8, LSS, LTA4H, LTBP4, LTF, LUM, LXN, LYPLA1, LYPLA2, LYRM1, LYRM9, LZIC, MACF1, MACROD1, MACROH2A1, MAIP1, MANF, MAOB, MAP1B, MAP1S, MAP2K2, MAP2K3, MAP3K20, MAP4, MAP7D1, MAPK1, MAPK12, MAPK14, MAPK3, MAPKAPK3, MAPRE1, MAPRE2, MAPRE3, MARCKS, MARS2, MAT2A, MAT2B, MATR3, MAVS, MCCC1, MCCC2, MCEE, MDH1, MDH2, MDP1, ME2, ME3, MECP2, MECR, MEMO1, MESD, MFAP5, MFGE8, MFN2, MGAM, MGLL, MGST1, MGST3, MIA3, MICOS13, MIEN1, MIF, MIGA2, MIPEP, MIX23, MLEC, MLF1, MLIP, MLYCD, MMAB, MMRN2, MMS19, MMUT, MOB4, MOGS, MPC1, MPC2, MPI, MPP1, MPP7, MRI1, MRPL11, MRPL12, MRPL13, MRPL17, MRPL2, MRPL28, MRPL41, MRPL49, MRPL9, MRPS15, MRPS18B, MRPS22, MRPS23, MRPS26, MRPS27, MRPS30, MRPS31, MRPS7, MRPS9, MSN, MSRB2, MSRB3, MT-ATP8, MT-CO2, MT-ND1, MT-ND2, MT-ND4, MT-ND5, MTARC1, MTCH2, MTDH, MTFP1, MTFR1L, MTIF2, MTX1, MTX2, MVD, MVP, MYBBP1A, MYBPC3, MYDGF, MYH10, MYH11, MYH13, MYH14, MYH4, MYH7, MYH9, MYL1, MYL2, MYL3, MYL4, MYL6, MYL7, MYLK, MYLK3, MYO1C, MYOM1, MYOM2, MYOM3, MYOT, MYOZ2, MYPN, MYZAP, NAA15, NACA, NADK2, NAE1, NAGK, NAMPT, NANS, NAP1L1, NAP1L4, NAPA, NAPRT, NARS1, NASP, NAXD, NAXE, NCAM1, NCEH1, NDRG2, NDRG4, NDUFA10, NDUFA11, NDUFA12, NDUFA13, NDUFA2, NDUFA5, NDUFA6, NDUFA7, NDUFA8, NDUFA9, NDUFAB1, NDUFAF1, NDUFAF3, NDUFAF5, NDUFAF6, NDUFAF7, NDUFAF8, NDUFB10, NDUFB11, NDUFB2, NDUFB3, NDUFB4, NDUFB5, NDUFB6, NDUFB7, NDUFB8, NDUFB9, NDUFC1, NDUFC2, NDUFS1, NDUFS2, NDUFS3, NDUFS4, NDUFS5, NDUFS6, NDUFS7, NDUFS8, NDUFV1, NDUFV2, NDUFV3, NEBL, NECTIN2, NEDD8, NEK7, NES, NEXN, NFS1, NFU1, NHERF2, NHLRC2, NIBAN1, NID1, NID2, NIPSNAP2, NIT1, NIT2, NLN, NLRX1, NME2, NMNAT3, NMT1, NNT, NPEPPS, NPLOC4, NPM1, NQO2, NRAP, NRP1, NSF, NSFL1C, NSUN2, NT5C1A, NT5C2, NT5C3A, NTPCR, NUBP1, NUCB1, NUCLEOLIN, NUDC, NUDCD1, NUDCD2, NUDT16, NUDT19, NUDT2, NUDT21, NUDT3, NUDT8, NUDT9, NUMA1, NUP155, NUP93, NUTF2, OAS1, OAT, OBSCN, OBSL1, OCIAD1, OGDH, OGN, OLA1, OLFML2A, OPA1, OPLAH, OPTN, ORM1, OSBP, OSGEP, OSTF1, OTUB1, OTUD6B, OXA1L, OXCT1, OXSM, OXSR1, P4HB, PA2G4, PABPC1, PABPC4, PACSIN2, PACSIN3, PAFAH1B1, PAFAH1B3, PAK2, PALLD, PALM, PALM2AKAP2, PALMD, PANK4, PAPLN, PARK7, PARP1, PARVA, PARVB, PBLD, PBXIP1, PCBD1, PCBP1, PCBP2, PCCA, PCCB, PCDH7, PCMT1, PCNP, PCOLCE, PCP4, PCTP, PCYOX1, PDAP1, PDCD10, PDCD5, PDCD6, PDCD6IP, PDCL3, PDE12, PDE3A, PDE4D, PDHA1, PDHB, PDHX, PDIA2, PDIA3, PDIA4, PDIA6, PDK1, PDK2, PDK3, PDK4, PDLIM1, PDLIM3, PDLIM4, PDLIM5, PDLIM7, PDP1, PDPR, PDXK, PEA15, PEBP1, PECAM1, PEPD, PERM1, PEX19, PFDN1, PFDN2, PFDN5, PFDN6, PFKFB2, PFKL, PFKM, PFKP, PFN1, PFN2, PGAM1, PGAM2, PGAM5, PGD, PGK1, PGLS, PGM1, PGM2, PGM3, PGM5, PGP, PGRMC1, PGRMC2, PHB1, PHB2, PHKA1, PHKB, PHLDB1, PHYH, PI4KA, PICALM, PIK3R1, PITHD1, PITPNB, PITRM1, PKM, PKP2, PLA2G7, PLAA, PLAT, PLBD1, PLCD1, PLCD3, PLCL1, PLEC, PLEKHA2, PLEKHA7, PLG, PLGRKT, PLIN3, PLIN4, PLN, PLP2, PLPBP, PLS3, PMM2, PMPCA, PMPCB, PNPT1, PODXL, POLDIP2, POLR2E, PON2, POPDC1, POPDC2, POR, POSTN, PPA1, PPA2, PPCS, PPIA, PPIB, PPIF, PPIL1, PPM1E, PPM1F, PPM1K, PPME1, PPOX, PPP1CA, PPP1CB, PPP1CC, PPP1R12A, PPP1R12B, PPP1R12C, PPP1R13L, PPP1R14C, PPP1R2, PPP1R7, PPP2R1A, PPP2R2A, PPP2R5A, PPP2R5E, PPP3CC, PPP5C, PPP6C, PPTC7, PRAF2, PRDX1, PRDX2, PRDX3, PRDX4, PRDX5, PRDX6, PREB, PRELP, PREP, PRKAA2, PRKACA, PRKACB, PRKAG1, PRKAR1A, PRKAR2A, PRKCSH, PRKG1, PRKRA, PRMT1, PRMT5, PROB1, PROC, PROS1, PRPF8, PRPH, PRUNE1, PSAP, PSMA1, PSMA2, PSMA3, PSMA4, PSMA5, PSMA6, PSMA7, PSMB1, PSMB2, PSMB3, PSMB4, PSMB5, PSMB6, PSMC1, PSMC2, PSMC3, PSMC4, PSMC5, PSMC6, PSMD1, PSMD11, PSMD12, PSMD13, PSMD14, PSMD2, PSMD3, PSMD4, PSMD5, PSMD6, PSMD8, PSMD9, PSME1, PSME2, PSMF1, PSPC1, PTBP1, PTCD3, PTDSS1, PTGES2, PTGES3, PTGES3L, PTGIS, PTGR2, PTGR3, PTPA, PTPMT1, PTPN11, PTPRM, PTRH2, PTRHD1, PUF60, PURA, PURB, PUS1, PXDN, PXN, PYGB, PYGL, PYGM, PYM1, PYROXD2, PYY, PZP, QARS1, QDPR, QKI, QSOX1, RAB10, RAB12, RAB18, RAB21, RAB2A, RAB3GAP1, RAB5A, RAB5B, RAB5C, RAB7A, RABGAP1, RABGGTA, RABGGTB, RACK1, RAD23A, RAD23B, RALA, RALY, RAN, RANBP1, RAP1A, RARS1, RBBP7, RBKS, RBM14, RBM20, RBM39, RBMX, RBP4, RBPMS, RCC1, RCC2, RCN2, RCN3, RCSD1, RDH11, RDH13, RDH14, RDX, REEP5, RENBP, RETN, RFTN1, RHOB, RHOC, RHOG, RHOT1, RIDA, RILP, RILPL1, RMDN1, RNF114, RNF123, RNF7, RNH1, RNPEP, ROCK2, RPIA, RPL10, RPL10A, RPL12, RPL13, RPL14, RPL15, RPL17, RPL22, RPL23, RPL23A, RPL27, RPL27A, RPL30, RPL31, RPL32, RPL34, RPL36, RPL3L, RPL4, RPL5, RPL6, RPL7, RPL7A, RPL8, RPL9, RPLP0, RPLP2, RPN1, RPN2, RPRD1B, RPS10, RPS11, RPS12, RPS14, RPS16, RPS17, RPS18, RPS19, RPS2, RPS20, RPS23, RPS24, RPS25, RPS26, RPS28, RPS3, RPS3A, RPS4X, RPS5, RPS6, RPS7, RPS8, RPS9, RPSA, RRAD, RRAS, RRAS2, RRBP1, RSU1, RTCA, RTCB, RTN4, RTN4IP1, RTRAF, RUFY1, RUVBL1, RUVBL2, RYR2, S100A1, S100A10, S100A13, S100A8, S100A9, SACM1L, SAE1, SAMM50, SAR1A, SAR1B, SARM1, SARNP, SARS1, SARS2, SBDS, SCARB2, SCCPDH, SCFD1, SCFD2, SCP2, SCRN3, SDHA, SDHAF2, SDHB, SDHC, SDHD, SDR39U1, SEC11A, SEC13, SEC23A, SEC23IP, SEC24C, SEC31A, SEC62, SELENBP1, SELENOO, SEPTIN10, SEPTIN11, SEPTIN2, SEPTIN7, SEPTIN8, SEPTIN9, SERBP1, SERHL2, SERPINA1, SERPINB1, SERPINB2, SERPINB9, SERPINC1, SERPIND1, SERPINF1, SERPINF2, SERPING1, SERPINH1, SET, SF1, SF3B1, SF3B2, SF3B3, SFPQ, SFXN4, SGCA, SGCB, SGCD, SGCG, SGPL1, SGTA, SH3BGR, SH3GL1, SH3GLB1, SHMT1, SHMT2, SIK2, SIRT2, SIRT3, SIRT5, SKP1, SLC12A7, SLC16A1, SLC25A10, SLC25A11, SLC25A12, SLC25A13, SLC25A20, SLC25A22, SLC25A24, SLC25A3, SLC25A4, SLC25A6, SLC27A1, SLC29A1, SLC4A1, SLC8A1, SLIRP, SLK, SLMAP, SMIM20, SMPX, SMS, SMYD1, SMYD5, SNAP23, SNAP29, SND1, SNRNP200, SNRNP70, SNRPD3, SNTA1, SNTB2, SNU13, SNX1, SNX12, SNX18, SNX2, SNX3, SNX5, SNX6, SNX9, SOD1, SOD2, SOD3, SORBS1, SORBS2, SORBS3, SORD, SPAG7, SPAG9, SPART, SPATA20, SPCS3, SPEG, SPG7, SPON1, SPR, SPRYD4, SPTAN1, SPTB, SPTBN1, SQOR, SRI, SRL, SRM, SRP68, SRP72, SRPRB, SRR, SRRM2, SRRT, SRSF1, SRSF10, SRSF2, SRSF3, SRSF7, SSB, SSBP1, SSR1, ST13, STARD7, STAT1, STBD1, STIP1, STOM, STOML2, STRAP, STRN, STT3B, STX4, STX7, STXBP3, SUCLA2, SUCLG1, SUCLG2, SUGT1, SUN2, SUOX, SUPV3L1, SURF1, SVIL, SWAP70, SYAP1, SYNC, SYNCRIP, SYNM, SYNPO, SYNPO2, SYNPO2L, SYNRG, SYPL1, TACO1, TAGLN, TAGLN2, TALDO1, TANC1, TARDBP, TARS1, TARS2, TATDN1, TBC1D17, TBC1D4, TBCA, TBCB, TBCC, TBCD, TCAP, TCP1, TECR, TECRL, TESC, TEX264, TF, TFAM, TFG, TFRC, TGFB1I1, TGFBI, TGM2, THBS1, THNSL1, THOP1, THRAP3, THY1, TIGAR, TIMM13, TIMM17B, TIMM21, TIMM44, TIMM50, TIMM8A, TIMM8B, TIMM9, TINAGL1, TIPRL, TJP1, TKFC, TKT, TLN1, TLN2, TM9SF3, TMCO1, TMED7, TMED9, TMEM109, TMEM11, TMEM126A, TMEM143, TMEM263, TMEM33, TMEM43, TMEM65, TMEM70, TMOD1, TMOD3, TMX1, TMX2, TMX3, TNNC1, TNNI3, TNNT2, TNPO1, TNS1, TNXB, TOLLIP, TOM1, TOM1L2, TOMM20, TOMM22, TOMM40, TOMM5, TOMM70, TOP2B, TOR1AIP1, TPI1, TPM1, TPM2, TPM3, TPM4, TPP1, TPP2, TPPP, TPR, TPRKB, TPT1, TRAK1, TRAP1, TRIAP1, TRIM25, TRIM28, TRIM54, TRIM55, TRIM63, TRIP10, TRNT1, TSFM, TSG101, TSLIG1, TSLIG3B, TSN, TST, TTC38, TTLL12, TTN, TTR, TUBA4A, TUBA8, TUBB, TUFM, TXLNB, TXN, TXNDC12, TXNDC17, TXNDC5, TXNDC9, TXNIP, TXNL1, TXNRD1, TXNRD2, U2AF2, UAP1L1, UBA1, UBA2, UBA3, UBAC1, UBAP2L, UBE2I, UBE2K, UBE2L3, UBE2M, UBE2N, UBE2R2, UBE3A, UBQLN2, UBR4, UBXN4, UCHL3, UCHL5, UFC1, UFD1, UFL1, UGGT1, UGP2, UMPS, UNC45B, UPF1, UQCC1, UQCR10, UQCRB, UQCRC1, UQCRC2, UQCRQ, UROD, USO1, USP10, USP14, USP15, USP24, USP28, USP47, USP5, USP9X, UTRN, VAPA, VAPB, VARS1, VAT1, VBP1, VCAN, VCL, VCP, VDAC1, VDAC2, VDAC3, VIM, VLDLR, VPS13C, VPS25, VPS26A, VPS28, VPS29, VPS35, VPS36, VPS4A, VTN, VWA1, VWA8, VWF, WARS1, WDFY1, WDR1, WDR37, WDR77, WDR82, WFS1, WNK1, XDH, XIRP1, XPNPEP1, XPO1, XPO5, XPO7, YAP1, YARS2, YBX1, YBX3, YME1L1, YWHAB, YWHAE, YWHAG, YWHAH, YWHAQ, YWHAZ, ZFYVE19, ZNF445, ZYX

Column: 395_2024_1085_MOESM1_ESM.xlsx-Table_S5-Unnamed_2
Genes (97): A1BG, AASS, ABLIM1, ACADVL, ACAT1, ACSL1, ACSS1, AHNAK, AHSG, ALB, ALDH9A1, APOA4, ATP1A1, ATP1B1, ATP2A2, ATP5PB, C3, CARS1, CDH13, CFB, CFI, CFL1, CHCHD3, CLU, COL6A2, COL6A3, COQ5, COX4I1, COX6A2, DHX9, DSP, F9, FBN1, FHL1, FHL2, FLNC, FN1, FSCN1, GALK1, GBP1, GHITM, GLUD1, GOT2, GPD1, HADHA, HADHB, HP, HSP90B1, HSPA5, HSPB2, HSPG2, IDH2, IMMT, ITIH4, LAMA2, LAMB2, LAMC1, LHPP, MT-CO2, MVP, MYH7, MYL1, MYL2, MYL4, MYOT, MYOZ2, NEBL, NEDD8, NES, NIT2, NNT, ORM1, PDHA1, PDLIM5, PGAM5, PGM1, PHYH, PLEC, PLN, PODXL, PPIA, RCC1, RYR2, SDHB, SET, SLC25A11, SLC25A20, SLC25A3, SLC25A4, STAT1, SUCLG2, TAGLN, TINAGL1, TNNI3, TOLLIP, TOM1L2, TXNDC5

Column: 395_2024_1085_MOESM1_ESM.xlsx-Table_S5-Unnamed_6
Genes (96): A1BG, AASS, ABLIM1, ACADVL, ACAT1, ACSL1, ACSS1, AHNAK, AHSG, ALB, ALDH9A1, APOA4, ATP1A1, ATP1B1, ATP2A2, ATP5PB, BDH1, C3, CARS1, CDH13, CFB, CFI, CFL1, CHCHD3, CLU, COL6A2, COL6A3, COQ5, COX4I1, COX6A2, DHRS4, DSP, F9, FAM162A, FBN1, FHL1, FHL2, FLNC, FN1, FSCN1, GALK1, GATD3, GBP1, GC, GLUD1, GOT2, GPD1, HADHA, HADHB, HP, HSP90B1, HSPA5, HSPB2, HSPG2, IDH2, IMMT, ITIH4, LAMA2, LAMB2, LAMC1, LHPP, MT-CO2, MYH7, MYL1, MYL2, MYL4, MYOT, MYOZ2, NEBL, NES, NIT2, NNT, ORM1, PDHA1, PDLIM5, PGAM5, PGM1, PHYH, PLEC, PLN, PODXL, PPIA, RYR2, SDHB, SLC25A11, SLC25A20, SLC25A3, SLC25A4, STAT1, SUCLG2, TAGLN, TINAGL1, TNNI3, TOLLIP, TOM1L2, TXNDC5

Column: 395_2024_1085_MOESM1_ESM.xlsx-Table_S6-Primers_for_RT_PCR
Genes (10): GAPDH, GPX1, GPX3, HPRT1, MMP2, NNT, NOS3, NOX4, SOD2, VEGFA
